Paper: PMC7218574
Gene lists read by software from the paper's tables and supplementary files (Rummagene). Names were converted to human gene symbols, whatever the organism studied; row order is not kept.

Column: 40246_2020_Article_264.nxml--Gene
Caption: blast (NCBI). Primers for GPC5 and GPC6 were designed using PyroMark Assay Design Software v**2**  Assay details and SNP information including RFLP fragment sizes where appropriateEXT1SULF1SDC1GPC5GPC6
Genes (5): GPC6, GPC5, SULF1, EXT1, SDC1
